Paper: PMC6546257
Source: Rummagene, which extracts columns of genes from supplementary tables. Genes are given as human symbols even where the study used another organism, and not in the table's order.

Column: can-13-920.nxml--Biomarker
Caption: highly cells. However, this clinical approach has little precision and produces high-risk side effects [**2**]  Epigenetic biomarkers with potential for precision oncology in clinic worldwideBRCA1/2GSTP1MGMTEZH2DNMTHDACIGFBP3SOXH2SEPTIN9
Genes (7): DNMT1, EZH2, GSTP1, HDAC9, IGFBP3, MGMT, SEPTIN9
